Paper: PMC12223777
Source: Rummagene, which extracts columns of genes from supplementary tables. Genes are given as human symbols even where the study used another organism, and not in the table's order.

Column: ijbsv21p3968s2.xlsx-ST1-Ferroptosis-related_genes
Genes (415): ABCC1, ABCC5, ABHD12, ACADSB, ACO1, ACOT1, ACSF2, ACSL1, ACSL3, ACSL4, ACVR1B, ADAM23, ADAMTS13, ADIPOQ, AEBP2, AGPAT3, AGPS, AHCY, AIFM2, AKR1C1, AKR1C2, AKR1C3, AKT1S1, ALDH3A2, ALOX12, ALOX12B, ALOX15, ALOX15B, ALOX5, ALOXE3, AMN, ANO6, AQP3, AQP5, AQP8, AR, ARF6, ASAH2, ATF2, ATF3, ATF4, ATG13, ATG16L1, ATG3, ATG4D, ATG5, ATG7, ATM, ATP5MC3, BACH1, BAP1, BCAT2, BECN1, BEX1, BID, BMAL1, BRD2, BRD3, BRD4, BRD7, BRDT, BRPF1, CA9, CAMKK2, CARS1, CAV1, CBS, CCDC6, CD44, CD82, CDC25A, CDCA3, CDH1, CDKN1A, CDKN2A, CDO1, CFL1, CGAS, CHAC1, CHMP1A, CHMP5, CHMP6, CHP1, CIRBP, CISD1, CISD2, CISD3, CLTRN, COPZ1, COX4I2, CP, CPEB1, CREB1, CREB3, CREB5, CS, CTSB, CYB5R1, CYBB, CYGB, CYP4F8, DAZAP1, DCAF7, DDR2, DECR1, DHODH, DLD, DNAJB6, DPEP1, DPP4, DUOX1, DUOX2, ECH1, EGFR, EGLN2, EGR1, ELAVL1, ELOVL5, EMC2, ENO3, ENPP2, EPAS1, ETV4, EZH2, FABP4, FADS1, FADS2, FANCD2, FAR1, FBXW7, FGF21, FH, FLT3, FNDC5, FOXO4, FTH1, FTL, FTMT, FURIN, FXN, FZD7, G6PD, GABARAPL1, GABARAPL2, GALNT14, GCH1, GCLC, GDF15, GJA1, GLRX5, GLS2, GOT1, GPAT4, GPX4, GRIA3, GSK3B, GSTM1, GSTZ1, HCAR1, HDDC3, HELLS, HIF1A, HILPDA, HMGB1, HMOX1, HRAS, HSF1, HSPA5, HSPB1, IDH1, IDH2, IDO1, IFNA1, IFNA10, IFNA13, IFNA14, IFNA16, IFNA17, IFNA2, IFNA21, IFNA4, IFNA5, IFNA6, IFNA7, IFNA8, IFNG, IL1B, IL6, INTS2, IREB2, ISCU, JUN, KDM3B, KDM4A, KDM5A, KDM5C, KDM6B, KEAP1, KIF20A, KLF2, KLHDC3, KMT2D, KRAS, LAMP2, LCE2C, LCN2, LGMN, LIFR, LIG3, LONP1, LPCAT3, LPIN1, LYRM1, MAP1LC3A, MAP3K11, MAP3K14, MAPK1, MAPK14, MAPK3, MAPK8, MAPK9, MAPKAP1, MARCHF5, MDM2, MDM4, MEF2C, METTL14, MFN2, MGST1, MIB1, MIB2, MICU1, MIOX, MLLT1, MLST8, MMD, MPC1, MS4A15, MT1G, MTCH1, MTDH, MTF1, MTOR, MUC1, MYB, MYCN, NCOA3, NCOA4, NDRG1, NEDD4, NEDD4L, NF2, NFE2L2, NFS1, NOS2, NOX1, NOX3, NOX4, NOX5, NQO1, NR1D1, NR1D2, NR4A1, NR5A2, NRAS, NT5DC2, NUPR1, OSBPL9, OTUB1, P4HB, PANX1, PANX2, PAQR3, PARK7, PARP1, PARP10, PARP11, PARP12, PARP14, PARP15, PARP16, PARP2, PARP3, PARP4, PARP6, PARP8, PARP9, PDK4, PDSS2, PEBP1, PEDS1, PEX10, PEX12, PEX2, PEX3, PEX6, PGD, PGRMC1, PHF21A, PHKG2, PIEZO1, PIK3CA, PIR, PLA2G6, PLIN2, PML, POM121L12, POR, PPARA, PPARD, PPARG, PPP1R13L, PRDX1, PRDX6, PRKAA1, PRKAA2, PRKCA, PROK2, PROM2, PRR5, PTEN, PTGS2, PTPN18, PTPN6, QSOX1, RARRES2, RB1, RBMS1, RELA, RICTOR, RPL8, RPTOR, RRM2, SAT1, SCD, SCP2, SELENOI, SENP1, SESN2, SIAH2, SIRT1, SIRT2, SIRT3, SIRT6, SLC11A2, SLC16A1, SLC1A5, SLC25A28, SLC38A1, SLC39A14, SLC39A7, SLC3A2, SLC40A1, SLC7A11, SMAD7, SMG9, SMPD1, SNCA, SNX4, SNX5, SOCS1, SOX2, SQSTM1, SRC, SREBF1, SREBF2, SRSF9, STAT3, STING1, STK11, SUV39H1, TAFAZZIN, TBK1, TERT, TF, TFAM, TFAP2A, TFR2, TFRC, TGFB1, TGFBR1, TIMM9, TIMP1, TLR4, TMBIM4, TMSB4X, TMSB4Y, TNFAIP3, TOR2A, TP53, TP63, TRIB2, TRIM21, TRIM26, TRIM46, TSC1, TTPA, TXN, TYRO3, ULK1, ULK2, USP11, USP35, USP7, VCP, VDAC2, VDR, WIPI1, WIPI2, WWTR1, YAP1, YTHDC2, YY1AP1, ZEB1, ZFP36

Column: ijbsv21p3968s2.xlsx-ST2-Lipid_metabolism_genes
Genes (1715): A4GALT, AACS, AADAT, ABCA1, ABCA10, ABCA12, ABCA2, ABCA8, ABCB1, ABCB11, ABCB4, ABCB9, ABCC1, ABCC3, ABCD1, ABCG1, ABCG4, ABCG5, ABCG8, ABHD3, ABHD4, ABHD5, ABO, ACAA1, ACAA2, ACACA, ACACB, ACAD10, ACAD11, ACAD9, ACADL, ACADM, ACADS, ACADSB, ACADVL, ACAT1, ACAT2, ACBD3, ACBD4, ACBD5, ACBD6, ACBD7, ACE, ACER1, ACER2, ACER3, ACHE, ACLY, ACO2, ACOT1, ACOT11, ACOT12, ACOT13, ACOT2, ACOT4, ACOT6, ACOT7, ACOT8, ACOT9, ACOX1, ACOX2, ACOX3, ACOXL, ACP6, ACSBG1, ACSBG2, ACSF2, ACSF3, ACSL1, ACSL3, ACSL4, ACSL5, ACSL6, ACSM3, ACSM6, ACSS1, ACSS3, ADAM12, ADAM17, ADARB2, ADCY6, ADCY8, ADD2, ADH1A, ADH1B, ADH1C, ADH4, ADH5, ADH6, ADH7, ADIPOQ, ADIPOR1, ADIPOR2, ADORA2A, ADPRM, ADRA1A, ADRA2A, ADRB2, ADRB3, ADSL, AGAP2, AGER, AGK, AGMO, AGO2, AGPAT1, AGPAT2, AGPAT3, AGPAT4, AGPAT5, AGPS, AGRP, AGT, AGTR1, AHR, AHRR, AHSG, AKAP12, AKAP5, AKR1A1, AKR1B1, AKR1B10, AKR1B15, AKR1C1, AKR1C2, AKR1C3, AKR1C4, AKR1D1, AKT1, AKT2, AKT3, ALAD, ALAS1, ALB, ALDH1A1, ALDH1A3, ALDH1B1, ALDH2, ALDH3A1, ALDH3A2, ALDH3B1, ALDH3B2, ALDH7A1, ALDH9A1, ALDOA, ALOX12, ALOX12B, ALOX15, ALOX15B, ALOX5, ALOX5AP, ALOXE3, ALPI, AMACR, AMOT, ANGPTL3, ANGPTL4, ANGPTL6, ANKRD1, ANXA2, ANXA6, AOC3, AOX1, AP2A2, APEX1, APLN, APOA1, APOA2, APOA4, APOA5, APOB, APOBEC3G, APOC1, APOC2, APOC3, APOC4, APOD, APOE, APOF, APOH, APOL1, APOM, APOO, APP, AQP2, AQP5, AQP7, AR, ARF1, ARF3, ARF4, ARF5, ARHGAP35, ARID3A, ARL4C, ARNT, ARNT2, ARSA, ARSB, ARSD, ARSF, ARSG, ARSH, ARSI, ARSJ, ARSK, ARSL, ARV1, ASAH1, ASAH2, ASIC1, ATF6, ATG14, ATG2A, ATG2B, ATP2B1, ATP2B2, ATP2B4, ATP5F1B, ATP7B, AUH, AUP1, AWAT1, AWAT2, AZGP1, B2M, B3GALNT1, B3GALT1, B3GALT2, B3GALT4, B3GALT5, B3GNT2, B3GNT3, B3GNT4, B3GNT5, B4GALNT1, B4GALT1, B4GALT2, B4GALT3, B4GALT4, B4GALT6, B4GAT1, BAAT, BACE1, BAD, BAX, BCHE, BCKDHB, BCL2L1, BCO1, BDH1, BDH2, BDKRB1, BDKRB2, BDNF, BECN1, BHMT, BID, BLVRA, BMAL1, BMPR1B, BMPR2, BMX, BPHL, BPI, BSCL2, BST2, BUD13, C3, C5AR2, CA2, CA4, CA6, CACNA1C, CACNA1D, CAMK4, CAMKK1, CAMKK2, CAMP, CAPN1, CAPN10, CARD11, CARM1, CASP14, CASP2, CASP3, CASR, CAT, CAV1, CAV2, CAVIN1, CBL, CBR1, CBR3, CBR4, CCK, CCL2, CCNB1, CCNC, CCR5, CD14, CD19, CD1A, CD1B, CD1D, CD1E, CD2, CD24, CD244, CD247, CD28, CD36, CD38, CD3E, CD4, CD40, CD40LG, CD44, CD48, CD74, CD82, CD86, CDC42, CDH13, CDH2, CDIPT, CDK1, CDK19, CDK8, CDKN1A, CDS1, CDS2, CDT1, CEACAM1, CEACAM5, CEACAM8, CEBPA, CEL, CEPT1, CERK, CERS1, CERS2, CERS3, CERS4, CERS5, CERS6, CERT1, CETP, CFTR, CGA, CH25H, CHAT, CHD9, CHKA, CHKB, CHPT1, CHRNA4, CHRNA7, CHUK, CIDEA, CIDEB, CIDEC, CILP2, CLEC1B, CLEC2B, CLEC7A, CLIC1, CLIC2, CLN3, CLOCK, CLTC, CLU, CMA1, CNR1, CNR2, COG6, COL23A1, COMT, CP, CPM, CPNE1, CPNE3, CPNE6, CPNE7, CPOX, CPT1A, CPT1B, CPT1C, CPT2, CPTP, CR1, CRAT, CREBBP, CRISP2, CRISPLD2, CRLS1, CROT, CRP, CRTC2, CRYZ, CS, CSF3R, CSK, CSNK1G2, CSNK2A1, CSNK2A2, CSNK2B, CSTB, CTBP1, CTLA4, CTSA, CTSD, CUBN, CXCL1, CXCL12, CXCL16, CXCL8, CXCR4, CYB5R3, CYBA, CYBB, CYGB, CYP11A1, CYP11B1, CYP11B2, CYP17A1, CYP19A1, CYP1A1, CYP1A2, CYP1B1, CYP21A2, CYP24A1, CYP27A1, CYP27B1, CYP2A13, CYP2A7, CYP2B6, CYP2C18, CYP2C19, CYP2C8, CYP2C9, CYP2D6, CYP2E1, CYP2F1, CYP2J2, CYP2R1, CYP2U1, CYP39A1, CYP3A4, CYP3A43, CYP3A5, CYP3A7, CYP46A1, CYP4A11, CYP4A22, CYP4B1, CYP4F11, CYP4F12, CYP4F2, CYP4F22, CYP4F3, CYP4F8, CYP4V2, CYP51A1, CYP7A1, CYP7B1, CYP8B1, D2HGDH, DBI, DCC, DDHD1, DDHD2, DDT, DECR1, DECR2, DEFA1, DEFB103B, DEGS1, DEGS2, DGAT1, DGAT2, DGAT2L6, DGKA, DGKB, DGKD, DGKE, DGKG, DGKH, DGKI, DGKQ, DGKZ, DHCR24, DHCR7, DHRS3, DHRS7B, DKK1, DLD, DLST, DMD, DNM2, DPEP1, DPEP2, DPEP3, DPP4, DRD4, DUOX1, DYRK3, DYSF, EBP, ECH1, ECHS1, ECI1, ECI2, EDF1, EDN1, EEA1, EGF, EGFR, EHD1, EHHADH, ELOVL1, ELOVL2, ELOVL3, ELOVL4, ELOVL5, ELOVL6, ELOVL7, EMP2, ENO2, ENO3, ENPP1, ENPP6, ENPP7, EP300, EPAS1, EPB41, EPB41L2, EPB42, EPHA2, EPHX1, EPHX2, EPN1, ERBB2, ERFE, ERLIN2, ERP29, ESR1, ESR2, ESRRA, ESYT1, ESYT2, ESYT3, ETFDH, ETNK1, ETNK2, ETNPPL, EZH2, EZR, F10, F2R, F3, F5, F7, F8, FA2H, FAAH, FAAH2, FABP1, FABP12, FABP2, FABP3, FABP4, FABP5, FABP6, FABP7, FABP9, FADS1, FADS2, FAF2, FAM120B, FAM3A, FAM3B, FAR1, FAR2, FAS, FASLG, FASN, FAT1, FBP1, FBXW7, FCER1G, FCGR1A, FCGR2A, FCGR2B, FCGR3A, FDFT1, FDPS, FDX1, FDX2, FDXR, FETUB, FGF1, FGF2, FGF21, FGF23, FGFR3, FGFR4, FGL1, FH, FHL2, FIG4, FITM1, FITM2, FLG, FLNA, FLOT1, FLOT2, FMO1, FN1, FOXA1, FOXO1, FPR2, FTO, FURIN, FUT1, FUT2, FUT3, FUT4, FUT5, FUT6, FUT7, FUT9, FXYD2, FXYD3, FYB1, FYN, G0S2, G6PC1, G6PC2, GABARAPL1, GAD2, GAL3ST1, GALC, GALNT2, GAPDHS, GAS1, GBA1, GBA2, GBF1, GBGT1, GC, GCDH, GCK, GCKR, GCNT1, GCNT2, GDE1, GDPD1, GDPD3, GDPD5, GFPT1, GFRA4, GGPS1, GGT1, GGT5, GGT6, GGT7, GH1, GHRL, GHSR, GIP, GK, GK2, GK3, GLA, GLB1, GLB1L, GLCE, GLIPR1, GLIPR2, GLP1R, GLRA1, GLTP, GLUL, GLYCTK, GM2A, GMNN, GNA12, GNA13, GNAI2, GNAQ, GNAS, GNLY, GNPAT, GOT2, GP6, GPAA1, GPAM, GPAT2, GPAT3, GPAT4, GPCPD1, GPD1, GPD1L, GPD2, GPR119, GPS2, GPX1, GPX2, GPX3, GPX4, GPX5, GPX6, GPX7, GRB2, GRHL1, GRHPR, GRIN1, GRIN3A, GRM1, GRN, GSK3B, GSN, GSTM1, GSTM4, GSTP1, GSTZ1, GYPA, H2AZ1, HACD1, HACD2, HACD3, HACD4, HACL1, HADH, HADHA, HADHB, HAO2, HBA1, HBB, HCCS, HCRT, HDAC3, HELZ2, HEPACAM, HEXA, HEXB, HFE, HHAT, HIBCH, HIF1A, HILPDA, HK2, HLA-G, HMGCL, HMGCLL1, HMGCR, HMGCS1, HMGCS2, HMOX1, HNF4A, HNRNPD, HPGD, HPGDS, HRAS, HSD11B1, HSD11B2, HSD17B1, HSD17B10, HSD17B11, HSD17B12, HSD17B13, HSD17B14, HSD17B2, HSD17B3, HSD17B4, HSD17B6, HSD17B7, HSD17B8, HSD3B1, HSD3B2, HSD3B7, HSDL2, HSF1, HSP90AA1, HSPA1A, HSPA4, HSPH1, HTD2, HTR1A, HTR7, HTT, IAPP, ICAM1, IDH1, IDH3B, IDH3G, IDI1, IDI2, IFNA1, IFNG, IFNGR1, IFNL3, IGF1, IGF1R, IGFBP1, IGFBP3, IKBKB, IKBKG, IL10, IL13, IL15RA, IL17A, IL18, IL1B, IL1R1, IL2, IL27, IL2RA, IL4, IL4I1, IL4R, IL6, ILK, INMT, INPP4A, INPP4B, INPP5D, INPP5E, INPP5F, INPP5J, INPP5K, INPPL1, INS, INSIG1, INSIG2, IRF3, IRGM, IRS1, IRS2, IRS4, ITGA5, ITGA6, ITGAX, ITGB1, ITGB2, ITGB3, ITGB4, ITK, JAK2, JMJD7-PLA2G4B, KCND2, KCNE1, KCNH2, KCNJ12, KCNJ2, KCNJ3, KCNMA1, KCNN3, KCNQ1, KCNQ5, KDR, KDSR, KEAP1, KIF6, KL, KLF14, KLF15, KLF6, KLK1, KLRK1, KMT5A, KPNB1, LAPTM5, LAT, LBP, LBR, LCAT, LCK, LCLAT1, LCN1, LCN12, LCN15, LCN9, LCP1, LCP2, LDHA, LDLR, LEP, LEPR, LGALS1, LGALS4, LGALS9, LGMN, LHB, LHCGR, LILRA2, LILRB2, LINGO1, LIPA, LIPC, LIPE, LIPF, LIPG, LIPH, LIPI, LMLN, LMNA, LPA, LPAR1, LPAR2, LPAR3, LPAR5, LPCAT1, LPCAT2, LPCAT3, LPCAT4, LPGAT1, LPIN1, LPIN2, LPIN3, LPL, LRP1, LRP2, LRP5, LRP6, LSR, LSS, LTA4H, LTBR, LTC4S, LY96, LYN, LYPLA1, LYPLA2, MAGEE1, MAOA, MAPK1, MAPK10, MAPK14, MAPK3, MAPK8, MAPK9, MAPKAPK2, MAPT, MARCKS, MBL2, MBOAT1, MBOAT2, MBOAT7, MBP, MBTPS1, MBTPS2, MC2R, MCAT, MCEE, MCHR1, MCOLN1, MDGA1, MDH1, MDH2, ME1, MECR, MED1, MED10, MED11, MED12, MED13, MED13L, MED14, MED15, MED16, MED17, MED18, MED19, MED20, MED21, MED22, MED23, MED24, MED25, MED26, MED27, MED28, MED29, MED30, MED31, MED4, MED6, MED7, MED8, MED9, MEDAG, MET, METAP1, MFSD2A, MGLL, MICA, MID1IP1, MIF, MIGA1, MIGA2, MIX23, MLXIPL, MLYCD, MMAA, MME, MMP1, MMP14, MMP17, MMP3, MMP7, MMP9, MMUT, MOGAT1, MOGAT2, MOGAT3, MORC2, MPG, MPO, MS4A1, MSMO1, MSR1, MTF1, MTHFR, MTM1, MTMR1, MTMR10, MTMR12, MTMR14, MTMR2, MTMR3, MTMR4, MTMR6, MTMR7, MTMR8, MTMR9, MTOR, MTRR, MTTP, MVD, MVK, MVP, MYC, MYLIP, MYO1C, MYOF, NAGA, NAMPT, NBN, NCAM1, NCAN, NCAPH2, NCEH1, NCF1, NCOA1, NCOA2, NCOA3, NCOA6, NCOR1, NCOR2, NDRG1, NDUFAB1, NECTIN1, NEU1, NEU2, NEU3, NEU4, NF1, NFASC, NFE2L2, NFKB1, NFKBIA, NFKBIB, NFKBIE, NFYA, NFYB, NFYC, NHERF1, NIPAL4, NLRP3, NOS3, NOX1, NPAS2, NPC1, NPC1L1, NPFFR2, NPPA, NPPB, NPTX2, NPY, NR1D1, NR1H2, NR1H3, NR1H4, NR1I2, NR1I3, NR2C2, NR3C1, NR4A1, NR4A2, NR4A3, NR5A1, NRAS, NRF1, NRIP1, NSDHL, NTHL1, NTN1, NUAK2, NUCLEOLIN, NUDT19, OCRL, ODC1, OLAH, OLR1, OPA1, ORAI1, ORMDL1, ORMDL2, ORMDL3, OSBP, OSBP2, OSBPL10, OSBPL11, OSBPL1A, OSBPL2, OSBPL3, OSBPL5, OSBPL6, OSBPL8, OSBPL9, OSTC, OTOF, OXCT1, OXCT2, OXTR, P2RX1, P2RX2, P2RX3, P2RX4, P2RX7, P2RY1, P2RY12, PAFAH1B2, PAK2, PANK2, PARK7, PBX4, PCBD1, PCCA, PCCB, PCDH15, PCK1, PCK2, PCSK1, PCSK5, PCSK9, PCTP, PCYT1A, PCYT1B, PCYT2, PDE4A, PDE5A, PDGFRB, PDHA1, PDHB, PDK4, PDPK1, PDX1, PDYN, PECAM1, PECR, PEMT, PER2, PEX11A, PF4, PFKFB2, PGS1, PHB1, PHOSPHO1, PHYH, PI4K2A, PI4K2B, PI4KA, PI4KB, PIAS4, PICK1, PIK3C2A, PIK3C2B, PIK3C2G, PIK3C3, PIK3CA, PIK3CB, PIK3CD, PIK3CG, PIK3R1, PIK3R2, PIK3R3, PIK3R4, PIK3R5, PIK3R6, PIKFYVE, PINK1, PIP4K2A, PIP4K2B, PIP4K2C, PIP4P1, PIP5K1A, PIP5K1B, PIP5K1C, PISD, PITPNB, PITPNM1, PITPNM2, PITPNM3, PLA1A, PLA2G10, PLA2G12A, PLA2G12B, PLA2G15, PLA2G1B, PLA2G2A, PLA2G2C, PLA2G2D, PLA2G2E, PLA2G2F, PLA2G3, PLA2G4A, PLA2G4B, PLA2G4C, PLA2G4D, PLA2G4E, PLA2G4F, PLA2G5, PLA2G6, PLA2R1, PLAAT1, PLAAT2, PLAAT3, PLAAT4, PLAAT5, PLAU, PLAUR, PLB1, PLBD1, PLCG1, PLCG2, PLD1, PLD2, PLD3, PLD4, PLD6, PLEKHA1, PLEKHA2, PLEKHA3, PLEKHA4, PLEKHA5, PLEKHA6, PLEKHA8, PLIN1, PLIN2, PLIN3, PLIN4, PLIN5, PLN, PLPP1, PLPP2, PLPP3, PLPP6, PLPPR1, PLPPR2, PLPPR3, PLPPR4, PLPPR5, PLSCR1, PLTP, PML, PMVK, PNLIP, PNLIPRP1, PNLIPRP2, PNPLA2, PNPLA3, PNPLA4, PNPLA5, PNPLA6, PNPLA7, PNPLA8, POMC, PON1, PON2, PON3, POR, PPARA, PPARD, PPARG, PPARGC1A, PPARGC1B, PPM1L, PPP1CA, PPP1CB, PPP1CC, PPP2CA, PPT1, PPT2, PQBP1, PRDX6, PREX2, PRF1, PRKAA1, PRKAA2, PRKAB1, PRKAB2, PRKACA, PRKACB, PRKACG, PRKAG1, PRKAG2, PRKAG3, PRKCB, PRKCQ, PRKCZ, PRKD1, PRKD2, PRKD3, PRLR, PRNP, PROM1, PROM2, PRXL2B, PSAP, PSEN1, PSME1, PSPN, PTAFR, PTDSS1, PTDSS2, PTEN, PTGDR, PTGDR2, PTGDS, PTGES, PTGES2, PTGES3, PTGIR, PTGIS, PTGR1, PTGR2, PTGS1, PTGS2, PTH, PTK2, PTK2B, PTPMT1, PTPN1, PTPN11, PTPN13, PTPN6, PTPRC, PTPRG, PTPRZ1, PTS, PYY, RAB14, RAB18, RAB1A, RAB40C, RAB4A, RAB5A, RAB9A, RABAC1, RAC1, RAI1, RAN, RANBP9, RAP1A, RAP1B, RAP1GDS1, RAP2B, RARA, RASAL1, RBP4, RDH11, RDH12, RDH16, REEP6, RELA, RET, RETN, RETNLB, RETSAT, RFTN1, RGL1, RGN, RGR, RGS16, RGS4, RGS5, RHOA, RHOG, RICTOR, RNASE3, RND1, RND3, RNF139, RORA, RPS6KB1, RSAD2, RUFY1, RUNX2, RXRA, RXRB, RXRG, RYR2, S100A10, S1PR1, S1PR2, S1PR3, S1PR4, S1PR5, SAA1, SACM1L, SAMD8, SAR1B, SBF1, SBF2, SC5D, SCAF1, SCAP, SCARB1, SCD, SCD5, SCP2, SDC1, SDHA, SDHC, SDHD, SEC14L1, SEC22B, SEC23A, SEC24A, SEC24B, SEC24C, SEC24D, SELE, SELENOI, SELENOP, SELP, SELPLG, SEMA4D, SERINC1, SERPINA1, SESN3, SF1, SFTPA1, SFTPB, SFTPC, SFTPD, SGMS1, SGMS2, SGPL1, SGPP1, SGPP2, SH3GLB1, SHBG, SIGLEC1, SIGMAR1, SIN3A, SIN3B, SIRT1, SIRT3, SIRT6, SLC10A1, SLC10A2, SLC22A5, SLC25A1, SLC25A10, SLC25A14, SLC25A17, SLC25A20, SLC26A5, SLC27A1, SLC27A2, SLC27A3, SLC27A4, SLC27A5, SLC27A6, SLC2A1, SLC2A3, SLC2A4, SLC30A8, SLC33A1, SLC44A1, SLC44A2, SLC44A3, SLC44A4, SLC44A5, SLC4A1, SLC6A3, SLC6A4, SLC7A3, SLC7A5, SLC8A1, SLC9A1, SLCO1A2, SLCO1B1, SLCO1B3, SLU7, SMARCD3, SMPD1, SMPD2, SMPD3, SMPD4, SMS, SNAP25, SNCA, SNCB, SOAT1, SOAT2, SOCS3, SOCS7, SOD1, SOD2, SORBS1, SORT1, SP1, SPART, SPHK1, SPHK2, SPTA1, SPTLC1, SPTLC2, SPTLC3, SPTSSA, SPTSSB, SQLE, SRC, SRD5A1, SRD5A2, SRD5A3, SREBF1, SREBF2, ST3GAL1, ST3GAL2, ST3GAL3, ST3GAL4, ST3GAL5, ST3GAL6, ST6GAL1, ST6GALNAC3, ST6GALNAC4, ST6GALNAC5, ST6GALNAC6, ST8SIA1, ST8SIA5, STAR, STARD10, STARD3, STARD3NL, STARD4, STARD5, STARD6, STARD7, STAT1, STAT3, STIM1, STK11, STOM, STS, STX1A, SUCLA2, SUCLG1, SUCLG2, SUFU, SULT1E1, SULT2A1, SULT2B1, SUMF1, SUMF2, SUMO2, SYK, SYNJ1, SYNJ2, SYT1, TBK1, TBL1X, TBL1XR1, TBL2, TBXA2R, TBXAS1, TCF3, TCF7L2, TDO2, TECR, TECRL, TFR2, TGFB1, TGM1, TGM2, TGOLN2, TGS1, THBS1, THEM4, THEM5, THRA, THRAP3, THRB, THRSP, TIAM2, TIPE1, TIPE2, TIPE3, TKFC, TLR2, TLR4, TLR5, TLR6, TLR9, TM6SF2, TM7SF2, TMEM86B, TNF, TNFAIP8, TNFRSF10A, TNFRSF10B, TNFRSF14, TNFRSF1A, TNFRSF1B, TNFRSF21, TNFRSF4, TNFRSF8, TNFSF10, TNFSF11, TNFSF14, TNFSF4, TNK2, TP53, TP53INP2, TPTE, TPTE2, TRADD, TRAF2, TRIB1, TRIB3, TRIP11, TRPC1, TRPC3, TRPC5, TRPC6, TRPM8, TRPV1, TRPV5, TSPO, TSPOAP1, TXNIP, TXNRD1, UBC, UBE2I, UBE2L6, UBIAD1, UBXN2A, UCP1, UCP2, UCP3, UGCG, UGDH, UGT1A1, UGT1A10, UGT1A3, UGT1A4, UGT1A5, UGT1A6, UGT1A7, UGT1A8, UGT1A9, UGT2A1, UGT2A3, UGT2B10, UGT2B11, UGT2B15, UGT2B17, UGT2B28, UGT2B4, UGT2B7, UGT8, ULBP1, ULBP2, ULBP3, UROD, UROS, USF1, UTRN, VAC14, VAPA, VAPB, VCAM1, VCP, VDAC1, VDAC2, VDR, VEGFA, VEGFB, VIM, VLDLR, VNN1, WAS, WWC1, WWP1, XBP1, XRCC5, XRCC6, YWHAH, ZAP70, ZPR1

Column: ijbsv21p3968s2.xlsx-ST3-gene
Genes (417): ABCA1, ABCA10, ABCA12, ABCA8, ABCB1, ABCC5, ABHD12, ACACB, ACADL, ACADS, ACO1, ACOT4, ACOT7, ACSL1, ACSL4, ACSM3, ACSS3, ADAM12, ADH1B, ADH1C, ADIPOQ, ADRA2A, ADRB2, AGMO, AGPAT2, AGRP, AGT, AIFM2, AKAP12, AKAP5, AKR1C1, AKR1C2, AKR1C3, ALDH1A1, ALDH1A3, ALDH2, ALDH3A1, ALDOA, ALOX15B, ANGPTL4, ANGPTL6, ANO6, AOC3, AOX1, APOA1, APOB, APOC1, APOD, APOO, AQP7, ARF1, ARNT2, ARSI, ATF3, ATP7B, B4GALNT1, B4GALT3, B4GALT6, BAX, BMPR1B, BMX, BST2, C5AR2, CA4, CA9, CACNA1D, CAMP, CASP14, CAT, CAV1, CAV2, CCL2, CCNB1, CD19, CD1A, CD24, CD36, CDC25A, CDCA3, CDH13, CDH2, CDK1, CDKN2A, CDO1, CDT1, CEACAM5, CEBPA, CERS1, CERS2, CERS6, CETP, CFL1, CGA, CH25H, CHAC1, CIDEA, CIDEC, CILP2, CISD3, CLEC7A, CLIC2, CMA1, COL23A1, CPEB1, CPM, CPNE7, CR1, CRAT, CREB5, CSF3R, CTLA4, CTSD, CUBN, CXCL12, CXCR4, CYGB, CYP1A1, CYP21A2, CYP27B1, CYP2U1, CYP39A1, DDR2, DEGS2, DGAT2, DHCR7, DHRS3, DMD, DPEP1, DPP4, DRD4, EBP, EDN1, EGF, EGFR, EGR1, ELOVL3, ENO2, ENPP2, ENPP6, EPAS1, EPB41L2, EPHA2, ERBB2, ESR1, ETNK2, EZH2, EZR, F10, F3, F5, F7, F8, FABP4, FABP6, FADS2, FANCD2, FCGR1A, FCGR3A, FDXR, FGF1, FGF2, FGFR3, FGFR4, FITM1, FLT3, FN1, FNDC5, FOXA1, FOXO1, FUT2, FUT7, FZD7, G0S2, GABARAPL1, GAS1, GDF15, GDPD5, GK, GLYCTK, GPAM, GPAT3, GPD1, GPX3, GRIN1, GSN, HADH, HBA1, HBB, HELLS, HELZ2, HEPACAM, HLA-G, HPGD, HSD11B1, HSD11B2, HSD17B1, HSD17B11, HSD17B13, HSD17B2, HSD17B6, HSD17B7, HSPB1, IDH2, IDO1, IFNG, IGF1, IGFBP1, IL18, IL27, IL4I1, IL6, INMT, IRS2, JUN, KCNH2, KCNJ2, KCNJ3, KCNQ5, KIF20A, KL, KLF15, KLF2, KLF6, LCN12, LEP, LEPR, LIFR, LINGO1, LIPE, LPAR2, LPCAT1, LPCAT2, LPL, LRP1, LSR, MAOA, MAPK10, MAPKAPK2, MBOAT2, MBOAT7, ME1, MEDAG, MEF2C, MET, MGLL, MLXIPL, MMD, MME, MMP1, MMP14, MMP17, MMP3, MMP9, MS4A15, MSR1, MUC1, MYC, MYCN, NCAM1, NEU4, NFKBIE, NHERF1, NIPAL4, NPTX2, NR3C1, NR4A1, NR4A3, NR5A2, NTHL1, NUAK2, OLR1, OXTR, P2RY12, PANX2, PARP1, PARP10, PARP9, PCK1, PCSK1, PCSK5, PCSK9, PDK4, PECAM1, PECR, PEMT, PER2, PHKG2, PIK3C2G, PIK3R1, PIP5K1B, PLA2G10, PLA2G2A, PLA2G2C, PLA2G2D, PLA2G4A, PLA2G4F, PLA2G5, PLA2R1, PLAAT1, PLAAT2, PLAAT3, PLAAT4, PLAAT5, PLAU, PLAUR, PLD1, PLIN1, PLIN4, PLN, PLPP1, PLPP3, PLPPR1, PLPPR3, PLPPR4, PLTP, PNLIPRP2, PNPLA2, PPARA, PPARG, PPARGC1A, PPP1CA, PREX2, PRKCA, PRKD1, PRLR, PRNP, PTGDR2, PTGIS, PTGS2, PTPRZ1, PYY, RAB40C, RARA, RARRES2, RBP4, RDH12, RDH16, REEP6, RET, RETN, RETSAT, RGL1, RGN, RGS4, RND1, RND3, RRM2, RSAD2, RUNX2, RXRG, S1PR1, SAA1, SCD, SDC1, SELE, SELP, SIAH2, SLC25A10, SLC27A2, SLC27A4, SLC27A6, SLC2A1, SLC2A4, SLC30A8, SLC44A4, SLC6A4, SLC7A11, SLC7A3, SLC7A5, SMS, SNCA, SOCS3, SORBS1, SOX2, SPTSSB, SQLE, SRD5A2, SREBF1, ST3GAL4, ST6GALNAC3, STARD10, STARD3, STAT1, STX1A, TCF7L2, TDO2, TF, TFR2, TFRC, THRB, THRSP, TIMP1, TLR4, TNFRSF4, TNFRSF8, TNFSF4, TOR2A, TP63, TRAF2, TRIB3, TRIM46, TRPC1, TRPC6, TTPA, TXNIP, TYRO3, UBE2L6, UGCG, UGT2B28, ULBP1, ULBP2, USP35, UTRN, VIM, VLDLR, YAP1, ZFP36

Column: ijbsv21p3968s2.xlsx-ST4-gene
Genes (767): A2ML1, ABCA10, ABCA8, ABCA9, ABCB1, ABCD2, ACADL, ACKR1, ACTG2, ACVR1C, ADAM33, ADAMTS1, ADAMTS3, ADCYAP1R1, ADGRD1, ADGRD2, ADH1B, ADH1C, ADIPOQ, ADM5, ADTRP, AGXT, AKAP19, AKR1B15, AKR1C1, AKR1C2, ALDH1A2, ALDH1L1, ALDH3A1, ALKAL2, ALPL, ALX4, AMPD1, AMTN, ANGPTL1, ANGPTL4, ANGPTL7, ANGPTL8, ANKRD35, ANKRD53, ANKRD65, ANXA8, ANXA8L1, AOC3, AQP1, AQP5, AQP7, ARHGAP36, ARHGAP40, ARHGEF4, ART3, ASB2, ASCL1, ASPRV1, ATF3, ATOH8, ATP13A5, AVPR2, BANK1, BARX1, BBOX1, BCL11A, BCL11B, BCL2L14, BHMT2, BIRC3, BLK, BMP2, BMP6, BMPR1B, BMX, BOC, BTLA, BTN1A1, BTNL9, C11orf21, C11orf96, C14orf180, C16orf54, C1QTNF4, C2CD4B, C4BPA, C6, C6orf141, C6orf15, C7, C8orf88, CA3, CA4, CA6, CADM3, CALML3, CAPN6, CAPNS2, CASQ2, CAV1, CAV2, CAVIN2, CCDC196, CCDC69, CCDC8, CCL13, CCL17, CCL19, CCL21, CCL23, CCL24, CCN1, CCNA1, CCR7, CD19, CD1B, CD1C, CD1E, CD209, CD247, CD300LB, CD300LG, CD36, CD3D, CD3E, CD40LG, CD5, CD52, CD6, CD69, CD7, CD79A, CD79B, CD8B, CDC42EP5, CDH19, CDH3, CDH7, CDHR1, CDO1, CEACAM5, CELF3, CES1, CFD, CFI, CH25H, CHI3L1, CHIT1, CHODL, CHP2, CHRDL1, CHRDL2, CHRM3, CHST1, CHST3, CIDEA, CIDEC, CLCA2, CLDN11, CLDN19, CLDN5, CLDN8, CLEC10A, CLEC17A, CLEC4F, CLEC9A, CLXN, CMA1, CNGA1, CNGA3, CNN1, COL11A2, COL14A1, COL17A1, COL23A1, COL6A6, COL9A3, CPA4, CPA6, CPB1, CPLX2, CPXM1, CR1, CR2, CRHBP, CRLF1, CRTAC1, CRYAB, CSN1S1, CSN3, CST5, CST9, CTSG, CX3CL1, CXCL1, CXCL2, CXCL3, CXCL5, CYP11A1, CYP2A13, CYTL1, DEFB1, DEPP1, DES, DHH, DIO1, DIRAS2, DIRAS3, DLX5, DMD, DNASE1L3, DNER, DPT, DSC3, DSG1, DSG3, DTX1, EBF3, ECEL1, ECRG4, EDN1, EDN3, EEF1A2, EGFR, EGR1, EGR2, EGR3, EGR4, ELF5, ELN, EMILIN3, EN1, ENPP2, EPHB1, EPHB6, EPO, ESR1, F10, FABP4, FABP7, FAM107A, FAM110D, FAM135B, FAM13C, FAM171A1, FAM180B, FAM234B, FAM3D, FAM89A, FAT2, FBLN5, FCER1A, FCER2, FCN1, FCRL1, FCRL2, FCRL3, FCRLA, FERMT1, FGF2, FGFBP1, FGFBP2, FHL1, FMO2, FOLR1, FOS, FOSB, FOSL1, FOXC1, FOXC2, FREM1, FUT7, FZD9, G0S2, GABBR2, GABRE, GABRP, GATA4, GDAP1, GDF10, GDF5, GDNF, GEM, GFRA3, GIMAP1, GIMAP7, GIPC2, GJB3, GJB5, GJB6, GLI1, GLP1R, GLYAT, GNG13, GPD1, GPIHBP1, GPM6B, GPR12, GPR139, GPR146, GPR15, GPR17, GPR171, GPR174, GPR183, GPX3, GRAMD2A, GREM2, GRIA4, GSTM5, GZMK, GZMM, H1-3, H1-4, H1-5, H2AC12, H2AC13, H2AC14, H2AC21, H2BC13, H2BC14, H2BC3, H3C12, H3C2, H3C3, H3C7, H4C1, H4C2, H4C3, HAAO, HAP1, HAPLN3, HAS1, HAS3, HBA2, HBB, HCAR2, HCN2, HCST, HLA-DOB, HLF, HMX2, HORMAD1, HOXA2, HOXA3, HOXA5, HOXA6, HOXA7, HP, HPD, HPSE2, HRCT1, HS3ST5, HSD11B1, HSD17B2, HSPB6, HSPB7, IBSP, ICAM5, ID4, IFITM10, IGF1, IGF2BP2, IGLL5, IGSF10, IL12B, IL17B, IL18RAP, IL1R2, IL33, IL34, IL6, IL7R, INMT, INSL3, INSM1, INSYN2A, INSYN2B, IRX1, IRX4, IRX6, ITGA7, ITIH3, ITIH5, ITK, ITM2A, ITPRIPL1, IVL, JAK3, JAML, JCHAIN, JPH2, JUNB, KANK3, KCNG1, KCNH6, KCNIP2, KCNJ3, KCNK7, KCNMB1, KIAA0319, KIAA1755, KIF19, KIT, KLB, KLF15, KLF5, KLHL13, KLHL29, KLK10, KLK2, KLK3, KLK5, KLK6, KLK7, KLK8, KLRB1, KRT1, KRT14, KRT16, KRT17, KRT4, KRT5, KRT6A, KRT6B, KRT6C, KRT79, KRT81, KRT83, KRT86, KRTDAP, L3MBTL4, LAMB3, LAMC3, LAMP3, LBP, LCK, LCN2, LDLRAD2, LEFTY2, LEMD1, LEP, LEPR, LGALS12, LGALS2, LGALS7, LGALS7B, LGR6, LIF, LIN28A, LIPE, LIPG, LORICRIN, LOXL4, LPL, LRFN5, LRRC4B, LRRN4CL, LRTM2, LTB, LUZP2, LY6D, LY9, LYVE1, MAB21L1, MAL, MAMDC2, MAP1LC3C, MARCHF4, MATN2, MCTP2, MEDAG, MEOX1, MEOX2, MET, MFAP4, MGAM2, MGAT3, MLC1, MME, MMP7, MMRN1, MRAP2, MRC1, MRGPRF, MRGPRX3, MS4A1, MS4A4E, MSLN, MSMB, MT1M, MT1X, MT3, MUC2, MUC7, MYH11, MYL7, MYOM1, MYT1, NDST4, NETO1, NGFR, NIBAN3, NIPAL4, NKAPL, NNAT, NPM2, NPR1, NPY2R, NR4A1, NR4A3, NRCAM, NRG2, NRIP3, NRXN2, NSG1, NSG2, NTF4, NWD1, OBP2B, ODAM, OLAH, OPRPN, ORM2, OSR1, OVCH2, OXER1, OXTR, PAK3, PAMR1, PARD6B, PAX5, PCK1, PCOLCE2, PDE1C, PDE2A, PDE3B, PDK4, PDLIM4, PENK, PER1, PEX5L, PHYHIP, PI16, PI3, PIGR, PIK3C2G, PKP1, PLA2G2A, PLA2G2D, PLA2G4A, PLAC8, PLAC9, PLCXD3, PLIN1, PLIN4, PNMA3, POMC, POTEC, POU2AF1, PPM1E, PPP1R14A, PPP1R14C, PPP1R16B, PPP1R1A, PRG4, PRKCB, PRKCQ, PROM1, PROS1, PRR11, PRRG3, PRRT4, PRSS12, PRSS33, PSAT1, PSORS1C2, PTCH2, PTGDS, PTGFR, PTGS2, PTN, PTX3, PXDNL, PYGM, PYHIN1, RAB7B, RAET1L, RAPSN, RARRES1, RASGRP2, RBP4, RCAN1, RDH5, RELN, RERGL, RET, RFX6, RGMA, RGS2, RHCG, RHEX, RIMS4, RNASE7, RNF175, RNF182, ROBO3, ROPN1, ROPN1B, RRAD, RUNX3, S100A12, S100A2, S100A8, S100A9, S100B, S1PR1, S1PR4, SAA1, SAA2, SAMD5, SBK2, SCARA5, SCEL, SCGB3A1, SCML4, SCN2B, SCN3B, SCN4A, SCN4B, SCN7A, SCRG1, SELE, SELL, SELP, SERPINB5, SFRP1, SGCA, SH2D1A, SHC4, SHROOM1, SIT1, SLAMF1, SLAMF6, SLC19A3, SLC1A2, SLC22A3, SLC26A4, SLC27A2, SLC27A6, SLC2A4, SLC6A14, SLC7A10, SLC7A3, SLPI, SLURP1, SMIM10L2A, SMOC1, SMR3B, SMYD1, SNCAIP, SNORC, SOCS3, SOD3, SOSTDC1, SOWAHA, SOX10, SOX17, SOX8, SPAAR, SPDYC, SPIB, SPINK5, SPNS2, SPNS3, SPOCK2, SPRY1, SPRY2, SRL, SRSF12, ST8SIA2, STAC, STAC2, STX19, SV2B, SVEP1, SYCE1L, SYN2, SYNGR4, SYNM, SYT1, SYT13, SYT8, TAC1, TACR1, TAFA3, TAMALIN, TCEAL2, TCEAL5, TCF7, TCL1A, TCN1, TDRD10, TESC, TESPA1, TEX14, TGM1, TGM5, THSD7B, TIFAB, TIMP4, TINAGL1, TLR10, TMEM100, TMEM132C, TMEM145, TMEM200C, TMEM273, TMEM37, TMEM71, TMEM88, TMIGD2, TMOD1, TMPRSS5, TNFRSF13B, TNFRSF13C, TNFRSF17, TNFRSF8, TNFSF11, TNMD, TNNI2, TNNT3, TNXB, TP53AIP1, TP63, TRABD2A, TRABD2B, TRARG1, TRAT1, TRH, TRIM29, TRPA1, TSHZ2, TSPAN7, TTYH1, TUNAR, TWIST2, UBASH3A, UGT2B28, UGT2B4, UGT8, UPK1B, VEGFD, VGLL1, VIL1, VIT, VPREB3, VSTM2A, VWA5B2, WDR86, WIF1, WNT10A, WNT6, XCR1, XDH, XPNPEP2, ZAP70, ZBTB16, ZFP36, ZNF488, ZNF831

Column: ijbsv21p3968s2.xlsx-ST5-id
Genes (55): ACTG2, BIRC3, CD209, CD3D, CD6, CD7, CD79A, CD79B, CLDN8, COL17A1, CRYAB, DEFB1, DSC3, DSG3, EPHB6, FABP7, GABRP, GDAP1, GJB5, HLA-DOB, ID4, KCNMB1, KIT, KLK5, KLRB1, KRT14, KRT5, KRT6B, LCN2, LGALS2, LTB, MAL, MMP7, MRC1, NGFR, PI3, PIGR, PTCH2, PTN, RRAD, S100A2, SERPINB5, SFRP1, SLPI, SOX10, SPIB, SYNGR4, TACR1, TCN1, TGM5, TNNI2, TP63, TTYH1, UGT2B4, VIL1
